Paper: PMC11849368
Gene lists read by software from the paper's tables and supplementary files (Rummagene). Names were converted to human gene symbols, whatever the organism studied; row order is not kept.

Column: 13148_2025_Article_1842.nxml-Table_1-HMTs_and_HDMs_involved_in_vascular_diseases
Genes (13): CARM1, DOT1L, EZH2, KDM1A, KDM3A, KDM4A, KDM5A, KDM6A, KMT5A, PRMT5, SETD7, SMYD2, SUV39H1

Column: 13148_2025_Article_1842.nxml-Table_1-Synonym
Genes (13): CARM1, DOT1L, EZH2, KDM1A, KDM2A, KDM3A, KDM4A, KDM6A, KMT2B, KMT5A, SETD7, SMYD2, SUV39H1
